Paper: PMC7852281
Gene lists read by software from the paper's tables and supplementary files (Rummagene). Names were converted to human gene symbols, whatever the organism studied; row order is not kept.

Column: TBSD_A_1874532_SM2237.xlsx-clathrin_mediated_endocytosis-EGFR; TBSD_A_1874532_SM2237.xlsx-CME_valu-EGFR
Genes (115): ACTB, ACTG1, ACTR2, ACTR3, ADRB2, AGFG1, AGTR1, AMPH, AP2A1, AP2A2, AP2B1, AP2M1, AP2S1, APOB, AREG, ARF6, ARFGAP1, ARPC3, ARPC5, ARRB1, ARRB2, AVPR2, BIN1, BTC, CBL, CD3D, CD3G, CD4, CFTR, CHRM2, CLTA, CLTB, CLTC, CLTCL1, COPS2, COPS3, COPS5, CTTN, DAB2, DNM1, DNM2, DNM3, DVL2, EGF, EPN1, EPS15, EPS15L1, FCHO1, FCHO2, FNBP1, FNBP1L, FZD4, GAK, GAPVD1, GRK2, GRK3, HBEGF, HIP1, HIP1R, HSPA8, IGF2R, IL7R, ITSN1, ITSN2, LDLR, LDLRAP1, LRP2, M6PR, NECAP1, NECAP2, NEDD8, OCRL, PACSIN1, PACSIN2, PACSIN3, PICALM, PIK3C2A, RAB5A, RAB5B, RAB5C, REPS1, RPS27A, SCARB2, SGIP1, SH3GL1, SH3GL2, SH3KBP1, SNAP91, SNX18, SNX9, STAM2, STON2, SYNJ2, SYT1, SYT11, SYT9, TACR1, TF, TFRC, TGFA, TGOLN2, TOR1A, TOR1B, TRIP10, UBA52, UBB, UBC, UBQLN1, UBQLN2, VAMP2, VAMP3, VAMP4, VAMP7, VAMP8, WASL

Column: TBSD_A_1874532_SM2237.xlsx-Apoptosis-TP53
Genes (136): ACIN1, ADD1, AKT1, AKT2, APC, APIP, APPL1, ARHGAP10, BAK1, BAX, BCAP31, BCL2, BCL2L1, BID, BIRC2, BMF, BMX, C1QBP, CARD8, CASP3, CASP6, CASP7, CASP8, CASP9, CD14, CDH1, CDKN2A, CLSPN, CTNNB1, DAPK1, DAPK2, DAPK3, DBNL, DCC, DFFA, DNM1L, DSG1, DSG2, DSP, DYNLL1, DYNLL2, FADD, FAS, FASLG, FNTA, GSN, GZMB, HMGB1, HMGB2, KPNA1, KPNB1, LMNB1, LY96, MAGED1, MAPK1, MAPK3, MAPK8, MAPT, NMT1, OCLN, OPA1, PAK2, PKP1, PLEC, PPP1R13B, PPP3CC, PRKCD, PRKCQ, PSMA1, PSMA2, PSMA3, PSMA4, PSMA5, PSMA6, PSMA7, PSMA8, PSMB1, PSMB10, PSMB2, PSMB3, PSMB4, PSMB5, PSMB6, PSMB7, PSMB8, PSMB9, PSMC1, PSMC2, PSMC3, PSMC4, PSMC5, PSMC6, PSMD1, PSMD10, PSMD11, PSMD12, PSMD13, PSMD2, PSMD3, PSMD7, PSMD9, PSME1, PSME2, PSME3, PSMF1, PTK2, ROCK1, RPS27A, SPTAN1, STAT3, STK24, STK26, TFDP1, TICAM1, TICAM2, TJP1, TJP2, TLR4, TNFRSF10A, TNFRSF10B, TP53BP2, TP63, TP73, TRADD, UBA52, UBB, UBC, UNC5B, VIM, XIAP, YWHAB, YWHAE, YWHAG, YWHAH, YWHAQ, YWHAZ

Column: TBSD_A_1874532_SM2237.xlsx-IFN-γ-IRF1
Genes (61): B2M, CAMK2A, CAMK2B, CAMK2D, CAMK2G, CD44, FCGR1A, GBP1, GBP2, GBP5, HLA-A, HLA-B, HLA-C, HLA-DPA1, HLA-DPB1, HLA-DQA1, HLA-DQA2, HLA-DRA, HLA-DRB1, HLA-DRB5, HLA-E, HLA-F, HLA-G, ICAM1, IFNGR1, IFNGR2, IRF3, IRF5, IRF7, IRF8, IRF9, JAK1, JAK2, MT2A, NCAM1, OAS1, OAS2, OAS3, OASL, PML, PRKCD, PTAFR, PTPN1, PTPN11, PTPN6, SOCS1, SP100, SUMO1, TRIM10, TRIM14, TRIM2, TRIM21, TRIM22, TRIM3, TRIM34, TRIM35, TRIM5, TRIM6, TRIM62, TRIM68, VCAM1

Column: TBSD_A_1874532_SM2237.xlsx-vpu_valu-UBA52
Genes (42): CD4, PSMA1, PSMA2, PSMA3, PSMA4, PSMA5, PSMA6, PSMA7, PSMA8, PSMB1, PSMB10, PSMB2, PSMB3, PSMB4, PSMB5, PSMB6, PSMB7, PSMB8, PSMB9, PSMC1, PSMC2, PSMC3, PSMC4, PSMC5, PSMC6, PSMD1, PSMD10, PSMD11, PSMD12, PSMD13, PSMD2, PSMD3, PSMD7, PSMD9, PSME1, PSME2, PSME3, PSMF1, RPS27A, SKP1, UBB, UBC

Column: TBSD_0_1874532.nxml--Host_protein
Genes (20): PSMA1, PSMA3, PSMA4, PSMA5, PSMA6, PSMB1, PSMB2, PSMB3, PSMB4, PSMC1, PSMC2, PSMC4, PSMC5, PSMC6, PSMD1, PSMD12, PSMD7, UBA52, UBB, UBC

Column: TBSD_A_1874532_SM2235.xlsx-Sheet1-Unnamed_1
Genes (1972): A2M, AARS1, ABCB1, ABCB8, ABCC8, ABCG2, ABI2, ABRAXAS2, ACAD8, ACADM, ACADS, ACADSB, ACADVL, ACAP1, ACBD3, ACBD5, ACBD6, ACE2, ACER3, ACHE, ACTB, ACTG1, ACTN2, ACTN4, ACTR5, ACTR6, ACTR8, ADCYAP1, ADH4, ADM, ADM2, ADORA1, ADORA2A, ADRB2, ADRM1, ADSS2, AFDN, AFF4, AGER, AGT, AGTR1, AGTR2, AGXT, AHSP, AICDA, AIMP1, AIMP2, AIP, AIPL1, AKAP5, AKT1S1, ALB, ALPK1, AMBP, AMER1, AMOT, ANAPC1, ANAPC10, ANAPC11, ANAPC13, ANAPC15, ANAPC16, ANAPC2, ANAPC4, ANAPC5, ANAPC7, ANK1, ANKS1A, ANLN, ANPEP, AP1B1, AP1S1, AP1S3, AP2B1, AP3D1, AP4B1, APAF1, APBB1IP, APC, APLP1, APLP2, APOA1, APOA4, APOC1, APP, APPL1, AQR, AR, ARF1, ARF6, ARFGEF1, ARFIP2, ARHGEF25, ARHGEF4, ARL1, ARNT, ASF1A, ASF1B, ASH1L, ASH2L, ASNS, ASPH, ASPSCR1, ATAD2, ATF2, ATF4, ATG12, ATG16L1, ATG3, ATG5, ATL1, ATL3, ATM, ATP2B1, ATR, ATRIP, ATRX, AXL, AZI2, AZU1, B2M, BABAM1, BAG1, BAG5, BAG6, BAIAP2, BAK1, BARD1, BAX, BAZ1A, BAZ1B, BAZ2A, BAZ2B, BBC3, BCAP29, BCAP31, BCAR1, BCAS2, BCL2, BCL2A1, BCL2L1, BCL2L11, BCL2L2, BCL9, BECN1, BEND3, BICD2, BID, BIN1, BIN2, BIRC3, BIRC5, BLM, BNIP3, BPTF, BRAF, BRCA1, BRCA2, BRCC3, BRD1, BRD2, BRD3, BRD4, BRD7, BRD9, BRDT, BRF2, BRK1, BRMS1, BROX, BRPF1, BRWD1, BSCL2, BST2, BTN3A1, BTN3A3, BUB1, BUB1B, BUD13, BUD31, BYSL, C1R, C1S, C2, C3, C4BPA, C5, C5AR1, C6, CAB39, CACNA1C, CACNG2, CADM1, CALB1, CALCA, CALCOCO2, CALCR, CALCRL, CALM1, CALM2, CALR, CAMKK2, CAMKMT, CAMP, CAMSAP1, CAND1, CARD9, CARM1, CASC3, CASK, CASP2, CASP8, CASP8AP2, CASP9, CBL, CBLB, CBLC, CBY1, CCDC90B, CCM2, CCNA2, CCNC, CCND1, CCNDBP1, CCNH, CCR2, CCR5, CCR7, CCR9, CCT2, CCT3, CCT4, CCT5, CCT6A, CCT7, CCT8, CD247, CD3D, CD3E, CD3G, CD4, CD40, CD81, CDC16, CDC20, CDC23, CDC25C, CDC26, CDC27, CDC37, CDC40, CDC42, CDC5L, CDC6, CDCA7L, CDCA8, CDH23, CDK2, CDK2AP2, CDK4, CDK7, CDK8, CDT1, CEACAM1, CEACAM3, CEBPB, CECR2, CENPA, CENPC, CENPE, CEP104, CEP135, CEP152, CEP55, CEP57, CEP63, CEP85, CETN2, CFB, CFD, CFH, CFTR, CHD1, CHD4, CHEK1, CHMP1A, CHMP1B, CHMP2B, CHMP3, CHMP4B, CHMP5, CHMP6, CHRM2, CHRM4, CHRNA3, CHRNA4, CHRNB2, CHRNB4, CHUK, CIAPIN1, CIB1, CIP2A, CLASP2, CLCN1, CLDN4, CLINT1, CMA1, CMTR1, CNGA3, CNOT1, CNOT7, CNR1, CNTF, COL18A1, COL9A1, COLQ, COMP, COMT, COMTD1, COPS2, COPS3, COPS4, COPS5, COPS6, COPS7A, COPS7B, COPS8, COPZ1, COX4I1, COX5A, COX5B, COX6A1, COX6B1, COX6C, COX8A, COXFA4, CPLX1, CPSF6, CRBN, CREB1, CREBBP, CREG1, CRH, CRHR1, CRNKL1, CRYM, CRYZ, CSF2RB, CSNK2A1, CTH, CTNNA1, CTNNB1, CTNNBIP1, CTNNBL1, CTR9, CTRC, CTSG, CUBN, CUL1, CUL2, CUL3, CUL4A, CUL4B, CWC15, CWC22, CWC27, CWF19L2, CX3CL1, CXADR, CXCR4, CYBRD1, CYFIP1, CYGB, CYP11B1, CYP17A1, CYP2C8, CYP2C9, CYP2D6, CYP2E1, CYP3A4, CYP3A5, CYP46A1, CYP51A1, CYTH1, CYTH2, DAXX, DBI, DCAF1, DCD, DCLRE1A, DCLRE1B, DCLRE1C, DCTN1, DCTN5, DCUN1D1, DDB1, DDB2, DDR1, DDX1, DDX10, DDX18, DDX19B, DDX20, DDX23, DDX39B, DDX3X, DDX41, DDX47, DDX5, DDX52, DDX6, DECR1, DEK, DEPDC5, DGCR8, DHX15, DHX16, DHX8, DHX9, DIABLO, DICER1, DIMT1, DIS3, DLAT, DLC1, DLG1, DMC1, DMD, DMPK, DNAH7, DNAJB1, DNAJB12, DNAJB2, DNAJC2, DNAJC3, DNM1, DNM1L, DNMT1, DNMT3A, DNMT3L, DNTTIP1, DOCK2, DOCK9, DOHH, DOT1L, DPAGT1, DPP3, DPP4, DPY30, DR1, DRAP1, DRC9, DRD2, DRD3, DRD4, DROSHA, DSN1, DSP, DST, DUS2, DYNC1H1, DYNC1I2, DYNC1LI2, DYNC2H1, DYNC2I1, DYNC2I2, DYNC2LI1, DYNLL1, DYNLL2, DYNLRB1, E2F1, E2F4, E2F5, ECH1, ECHS1, ECI2, EDA, EDC3, EDN1, EDN3, EDNRB, EEA1, EEF1D, EEF1E1, EEF2K, EFTUD2, EGFR, EIF1, EIF1AX, EIF2AK3, EIF2B1, EIF2B2, EIF2B3, EIF2B4, EIF2B5, EIF2D, EIF2S1, EIF2S2, EIF2S3, EIF3A, EIF3B, EIF3C, EIF3E, EIF3F, EIF3G, EIF3H, EIF3K, EIF3L, EIF3M, EIF4A1, EIF4A2, EIF4A3, EIF4ENIF1, EIF4G1, EIF5A, ELANE, ELL2, ELMO1, ELMO2, ELOB, ELOC, ENG, ENPEP, ENY2, EP300, EPAS1, EPB41, EPB41L3, EPHA1, EPHA2, EPN1, EPOR, EPRS1, ERAP1, ERBB2, ERBB3, ERBB4, ERCC2, ERCC3, ERCC6, ERCC6L, ERI1, ESR1, ESR2, ESRRG, ETF1, ETFA, ETFB, ETV6, EXD2, EXOG, EXOSC1, EXOSC10, EXOSC2, EXOSC3, EXOSC4, EXOSC5, EXOSC6, EXOSC7, EXOSC8, EXOSC9, EZR, F10, F12, F2, F2R, F2RL1, F2RL3, F3, F5, F7, FADD, FAN1, FANCM, FASN, FAU, FBL, FBXL2, FBXO31, FBXO4, FBXO5, FCGRT, FCHO2, FES, FFAR1, FGA, FGB, FGF12, FGF13, FGG, FHOD1, FIS1, FKBP4, FKBP5, FKBP8, FLNA, FLNB, FLT1, FN1, FNBP1, FNTA, FNTB, FOS, FOSB, FOXO1, FOXO3, FRMPD1, FRMPD4, FTH1, FUS, FXN, FXYD1, FZD8, FZR1, GAA, GAB2, GABBR1, GABBR2, GABRA1, GABRB2, GABRB3, GABRG2, GAD1, GADD45GIP1, GALK1, GAMT, GARS1, GAS6, GATA1, GATAD2A, GBP1, GC, GCC2, GCDH, GCG, GCGR, GDF15, GET4, GFAP, GFER, GFRA2, GGA1, GGA3, GGPS1, GHR, GHRH, GINS1, GINS2, GINS3, GINS4, GJB2, GLCE, GLE1, GLI1, GLMN, GLP1R, GMDS, GMIP, GMNN, GNAI1, GNAS, GNB1, GNE, GNG2, GNMT, GNPDA1, GOLGA4, GP1BA, GPS1, GPS2, GPSM2, GRK2, GRK4, GRM1, GRM5, GSDMB, GSPT1, GSTA1, GSTA3, GSTA4, GSTO1, GSTP1, GTF2A1, GTF2A2, GTF2B, GTF2E1, GTF2E2, GTF2F1, GTF2F2, GTF2H1, GTF2H2, GTF2H3, GTF2H4, GTF2H5, GYPA, GZMA, GZMB, GZMH, GZMK, GZMM, H2AC11, H2AC18, H2AC4, H2AC6, H2BC11, H2BC18, H3-3A, H3-4, H3C1, H3C15, HAAO, HADHA, HADHB, HARS1, HBA1, HBB, HBD, HBG1, HBG2, HBZ, HCFC1, HCN1, HCRTR1, HCRTR2, HDAC2, HDAC4, HDAC6, HEBP2, HEG1, HEMK2, HERC1, HEXIM1, HGF, HGFAC, HGS, HIBCH, HIF1AN, HIP1, HIP1R, HLA-A, HLA-B, HLA-DRA, HLA-E, HMGB1, HNMT, HOMER3, HP, HPCA, HRAS, HRH1, HRK, HSBP1, HSD11B1, HSD17B1, HSD17B14, HSP90AA1, HSP90AB1, HSPA1A, HSPA1B, HSPA2, HSPA5, HSPA8, HSPA9, HSPB6, HSPBP1, HSPH1, HTR1B, HTR2A, HTR2B, HTR2C, HTRA1, HTRA2, HTT, HUWE1, HVCN1, HYCC1, HYPK, IAPP, ICAM1, IDH1, IDH2, IDH3A, IDH3B, IFFO1, IFIH1, IFIT1, IFIT2, IFIT3, IFIT5, IFNA2, IFNAR1, IFNAR2, IFNB1, IGHMBP2, IK, IKBKB, IKBKG, IL10, IL10RA, IL11, IL12A, IL12B, IL15, IL15RA, IL1B, IL1R1, IL1RAP, IL23A, IL2RB, IL2RG, IL6ST, ILK, IMPA1, INCENP, ING4, INO80, INO80B, INS, INSC, INSM1, INSR, IPO13, IPO4, IPO9, IQSEC1, IQSEC2, IRF3, ISCU, IST1, ISY1, ITGA1, ITGA2B, ITGA4, ITGAL, ITGB1, ITGB2, ITGB3, ITSN1, IWS1, IYD, JAK1, JMJD1C, JUN, JUND, JUP, KAT2A, KAT2B, KAT8, KCNE2, KCNH2, KCNIP1, KCNJ11, KCNK3, KCNK4, KCNK9, KCNN2, KCNN4, KCNQ1, KDM1A, KDM5A, KDR, KEAP1, KHDRBS1, KIF11, KIF18A, KIF1A, KIF21A, KIF2A, KIF2C, KIF5B, KLC1, KLC2, KLHL11, KLHL3, KLHL7, KLK2, KLK3, KLK5, KLK6, KLK7, KLK8, KLKB1, KLRC2, KMT2A, KMT2C, KNG1, KNL1, KPNA2, KPNB1, KRAS, KREMEN1, KRIT1, KRT1, KRT10, KRT14, KRT5, KRT7, KSR1, LAMA5, LAMB1, LAMC1, LAMP3, LAMTOR1, LAMTOR2, LAMTOR3, LAMTOR4, LARP1, LATS1, LATS2, LCMT1, LEO1, LGALS1, LGALS13, LGALS3, LGALS4, LGALS7, LGALS8, LGALS9, LIG3, LIG4, LIN7C, LMAN1, LMNA, LMNB1, LMNB2, LNPEP, LPAR1, LRPAP1, LRRC8A, LRRFIP1, LRRK2, LSM2, LSM3, LSM4, LSM5, LSM6, LSM7, LSM8, LTA4H, LTC4S, LTF, LTV1, LYRM4, MACF1, MACROD1, MACROD2, MACROH2A1, MACROH2A2, MAD1L1, MAD2L1, MAD2L1BP, MAD2L2, MADCAM1, MAGOH, MAGOHB, MAML1, MAP1LC3B, MAP3K2, MAP3K3, MAP3K5, MAP4K3, MAPK8IP1, MAPK8IP3, MAPKAP1, MAPRE1, MAPRE3, MAPT, MARK1, MARS1, MARVELD2, MASP1, MAVS, MAX, MB, MBD2, MCFD2, MCL1, MCM2, MCM3AP, MCM6, MCOLN1, MCOLN3, MCU, MECR, MED1, MED15, MEFV, MEMO1, MEN1, MET, METTL16, METTL18, METTL21A, METTL21C, MFAP1, MFN1, MICAL1, MICAL3, MICU2, MIEF1, MIS12, MITD1, MITF, MLF1, MLLT10, MLST8, MME, MMP14, MNAT1, MNDA, MOB1A, MOB4, MORC2, MPHOSPH6, MPP7, MR1, MRI1, MRPL10, MRPL11, MRPL13, MRPL14, MRPL15, MRPL16, MRPL17, MRPL18, MRPL19, MRPL2, MRPL20, MRPL21, MRPL22, MRPL23, MRPL24, MRPL27, MRPL28, MRPL3, MRPL30, MRPL32, MRPL33, MRPL36, MRPL37, MRPL38, MRPL39, MRPL4, MRPL40, MRPL41, MRPL42, MRPL43, MRPL44, MRPL45, MRPL46, MRPL47, MRPL48, MRPL49, MRPL50, MRPL51, MRPL53, MRPL54, MRPL55, MRPL57, MRPL58, MRPL9, MRPS30, MSH2, MSH6, MSL1, MSL2, MSN, MST1, MST1R, MT-CO1, MT-CO3, MT-ND1, MT-ND2, MT-ND3, MT-ND4, MT-ND5, MTERF4, MTHFR, MTIF3, MTMR2, MTNR1A, MTNR1B, MTOR, MTREX, MUC2, MUTYH, MX2, MXD1, MYBL2, MYBPC3, MYC, MYCBP, MYH10, MYH14, MYH7, MYL2, MYL3, MYO10, MYO1C, MYO3A, MYO7A, NAA10, NAA15, NAA40, NAE1, NANP, NBEA, NBN, NCAPG, NCAPH, NCKAP1, NCKIPSD, NCOA1, NCOA2, NCOR1, NCOR2, NCSTN, NDC80, NDUFA1, NDUFA10, NDUFA11, NDUFA12, NDUFA13, NDUFA2, NDUFA3, NDUFA5, NDUFA6, NDUFA7, NDUFA8, NDUFA9, NDUFAB1, NDUFB1, NDUFB10, NDUFB11, NDUFB2, NDUFB3, NDUFB4, NDUFB5, NDUFB6, NDUFB7, NDUFB8, NDUFB9, NDUFC2, NDUFS1, NDUFS2, NDUFS3, NDUFS4, NDUFS5, NDUFS6, NDUFS7, NDUFS8, NDUFV1, NDUFV2, NDUFV3, NEDD8, NEK2, NELFA, NELFB, NELFCD, NELFE, NF2, NFATC1, NFATC2, NFRKB, NFS1, NFYA, NFYB, NFYC, NGB, NHEJ1, NHERF1, NHERF2, NHLRC2, NMRAL1, NNMT, NOB1, NONO, NOS2, NOTCH1, NPHP1, NPL, NPRL2, NPRL3, NPTN, NPY1R, NR1D2, NR1H2, NR1H3, NR1H4, NR1I2, NR1I3, NR3C1, NR3C2, NR4A2, NR5A2, NSL1, NSUN4, NSUN5, NSUN6, NT5C2, NT5C3A, NTMT1, NTRK1, NTS, NTSR1, NUCB1, NUF2, NUMA1, NUP107, NUP133, NUP155, NUP188, NUP205, NUP214, NUP42, NUP54, NUP58, NUP62, NUP93, NUP98, NVL, OARD1, OBSL1, OGT, OPRD1, OPRK1, OPRL1, OPTN, ORAI1, ORC1, ORC2, ORC3, ORC4, ORC5, ORC6, OST4, OTUB1, P2RX3, P2RY12, P4HA1, P4HB, PABPC1, PACSIN1, PACSIN2, PAF1, PALS1, PANK1, PANK3, PARG, PARN, PARP1, PARP14, PARP15, PARP2, PARP9, PARVA, PATJ, PATL1, PAWR, PBRM1, PCIF1, PCMT1, PCP4, PDCD10, PDCD4, PDCD6IP, PDE2A, PDE4B, PDE4D, PDE9A, PDGFRB, PDIA3, PDK1, PDS5B, PENK, PEX19, PEX3, PEX5, PFDN1, PFDN2, PFDN4, PFDN5, PFDN6, PGD, PHB2, PHF12, PHF5A, PHIP, PI3, PI4K2A, PI4K2B, PI4KA, PI4KB, PIH1D1, PIK3C3, PIK3CA, PIK3CD, PIK3CG, PIK3R1, PIR, PKD1, PKD2, PKD2L1, PKIA, PKLR, PKMYT1, PKN1, PLA2G10, PLA2G1B, PLAA, PLAT, PLAU, PLEC, PLEKHM2, PLG, PLK4, PLRG1, PMF1, PNMT, PNO1, POGZ, POLA1, POLA2, POLB, POLE, POLE2, POLG, POLG2, POLL, POLN, POLR2A, POLR2B, POLR2C, POLR2D, POLR2E, POLR2F, POLR2G, POLR2H, POLR2I, POLR2J, POLR2K, POLR2L, POLR2M, POLRMT, POMC, POP1, POP4, POP5, POP7, PPARG, PPARGC1A, PPFIA2, PPFIBP2, PPIE, PPIH, PPIL1, PPIP5K2, PPME1, PPP1R12A, PPP2CA, PPP2R1A, PPP2R2A, PPP2R3B, PPP2R5C, PPP3CA, PPP3R1, PPP5C, PRIM1, PRIM2, PRKAA1, PRKAA2, PRKAB1, PRKAB2, PRKACA, PRKAG1, PRKAR2A, PRKCE, PRKG1, PRKRIP1, PRLR, PRMT1, PRMT3, PRMT5, PRMT6, PRMT9, PROC, PROCR, PRPF19, PRPF3, PRPF31, PRPF38A, PRPF4, PRPF6, PRPF8, PRSS1, PRSS3, PRTN3, PSAP, PSEN1, PSIP1, PSMA1, PSMA2, PSMA3, PSMA4, PSMA5, PSMA6, PSMA7, PSMB1, PSMB10, PSMB2, PSMB3, PSMB4, PSMB5, PSMB6, PSMB7, PSMB8, PSMB9, PSMC1, PSMC2, PSMC3, PSMC4, PSMC5, PSMC6, PSMD1, PSMD10, PSMD11, PSMD12, PSMD13, PSMD14, PSMD2, PSMD3, PSMD4, PSMD6, PSMD7, PSMD8, PSME1, PSME4, PSPC1, PTAR1, PTGDR2, PTGER3, PTGER4, PTGES, PTGIS, PTGR2, PTGR3, PTH, PTH1R, PTPRM, PUS7, PYCR1, QARS1, RAB10, RAB11A, RAB11B, RAB11FIP1, RAB11FIP2, RAB11FIP3, RAB14, RAB1B, RAB25, RAB35, RAB3IL1, RAB3IP, RAB4A, RAB5A, RAB5C, RAB6A, RAB7A, RAB8A, RABEP1, RABGEF1, RABGGTB, RAC1, RACK1, RAD50, RAD51, RAE1, RAF1, RALBP1, RAMP1, RAMP2, RAN, RANBP9, RAP1B, RAP1GAP, RAP1GDS1, RAP2B, RARA, RARB, RASA1, RASGRP1, RASGRP2, RASGRP4, RASSF1, RASSF5, RB1, RBBP5, RBBP8, RBL1, RBL2, RBM22, RBM25, RBM8A, RBMX2, RBPJ, RBPMS, RBSN, RBX1, RCC1, RCOR1, RCOR3, RECQL, RECQL4, RECQL5, RELA, REST, RET, REXO2, RHO, RHOA, RICTOR, RIGI, RILP, RIOK1, RIOK2, RIPK1, RMI1, RND3, RNF113A, RNF168, RNF25, RNF31, RNF8, RNMT, ROBO2, ROCK1, ROGDI, RORC, RPAP3, RPL41, RPP14, RPP25, RPP30, RPP38, RPP40, RPRD1B, RPS10, RPS11, RPS12, RPS13, RPS14, RPS15, RPS15A, RPS16, RPS17, RPS18, RPS19, RPS2, RPS20, RPS21, RPS23, RPS24, RPS25, RPS26, RPS27, RPS27A, RPS28, RPS29, RPS3, RPS3A, RPS4X, RPS4Y1, RPS5, RPS6, RPS7, RPS8, RPS9, RPSA, RPTOR, RRAGA, RRAGC, RRP8, RTF1, RUNX1T1, RUSC2, RUVBL1, RUVBL2, RXRA, RXRB, S1PR1, SAA1, SACS, SAMHD1, SART1, SAT1, SAV1, SBDS, SCN1B, SCN2A, SCN2B, SCN4A, SCN5A, SCOC, SCP2, SDC2, SEC22B, SEC23A, SEC24A, SEM1, SEPSECS, SERPINA1, SERPINA10, SERPINC1, SERPIND1, SERPINE1, SERPINE2, SETD2, SF3A1, SF3A2, SF3A3, SF3B1, SF3B2, SF3B3, SF3B4, SF3B5, SF3B6, SFN, SFPQ, SGTA, SH2D3C, SH3BP5, SH3GL2, SH3GL3, SH3KBP1, SHBG, SHMT2, SHROOM2, SIKE1, SIRT7, SKA1, SKA2, SKA3, SKIC8, SKP1, SLBP, SLC4A1, SLC6A4, SLMAP, SLPI, SLU7, SMAD1, SMARCA2, SMARCA4, SMARCA5, SMARCAD1, SMDT1, SMG6, SMG7, SMO, SMS, SMU1, SMYD2, SMYD3, SNAI1, SNAP23, SNAP25, SNAP29, SNCA, SNCAIP, SNIP1, SNRNP200, SNRNP40, SNRPA1, SNRPB, SNRPB2, SNRPD1, SNRPD2, SNRPD3, SNRPE, SNRPF, SNRPG, SNW1, SNX1, SNX9, SOD2, SORT1, SOS1, SP100, SPAG9, SPART, SPC24, SPC25, SPINT1, SPINT2, SPOP, SPR, SPRY2, SPRY4, SPSB1, SPSB4, SPTA1, SPTAN1, SPTB, SPTBN1, SPTY2D1, SQLE, SRA1, SRC, SRCAP, SREBF1, SREBF2, SRGAP2, SRM, SRP68, SRP72, SRPK1, SRRM1, SRRM2, SRSF1, SSU72, ST14, STAM, STAR, STAT1, STAT3, STAT5B, STAT6, STIL, STIM1, STIP1, STK10, STK11, STK26, STK3, STK38L, STK4, STMN4, STRADA, STRN3, STS, STUB1, STX12, STX17, STX6, SUPT16H, SUPT4H1, SUPT5H, SUPT6H, SUPV3L1, SYAP1, SYF2, SYK, SYMPK, SYT1, SYTL2, TAB1, TAC1, TACC3, TAF1, TAF10, TAF11, TAF12, TAF13, TAF1L, TAF2, TAF3, TAF4, TAF5, TAF6, TAF7, TAF8, TAF9, TANK, TAP1, TAP2, TAPBP, TARBP2, TAX1BP1, TBC1D7, TBCC, TBK1, TBP, TCEA1, TCF12, TCF7L2, TCP1, TEFM, TERF1, TERF2, TERF2IP, TERT, TEX14, TF, TFB1M, TFB2M, TFDP1, TFPI, TFPI2, TFRC, TGS1, TH, THAP11, THBD, THBS1, THBS2, THRA, THRB, TIAM1, TICAM1, TIMM10, TIMM9, TINF2, TIPE2, TK1, TLE1, TLN1, TLR3, TLR4, TMEM141, TMPRSS15, TNFRSF4, TNFSF15, TNFSF18, TNIP2, TNNC1, TNNI3, TNNT2, TNPO1, TNPO3, TOB1, TOM1, TOMM20, TONSL, TOP1, TOP3A, TOR1A, TOR1AIP2, TP53, TP53I3, TPM1, TPM3, TPMT, TPT1, TPX2, TRADD, TRAF1, TRAF2, TRAF3, TRAP1, TRDMT1, TREX2, TRIM21, TRIM24, TRIM25, TRIM28, TRIM33, TRIM37, TRIM63, TRIM69, TRIM72, TRIP13, TRMT112, TRMT6, TRMT61A, TRMT61B, TRPA1, TRPC3, TRPC6, TRPM2, TRPM4, TRPV6, TSC1, TSG101, TSN, TSNAX, TSR1, TTC7B, TTK, TTN, TUBA1A, TUBA1B, TUBB3, TUBGCP4, TXNL4A, TYK2, TYROBP, UBA3, UBA5, UBA52, UBB, UBC, UBE2C, UBE2D2, UBE2I, UBE2L3, UBE2M, UBE2N, UBE2V2, UBE3A, UBN1, UCHL5, UCN, UFM1, UGDH, ULK3, UNC45A, UPF1, UPF2, UPF3B, USH1C, USH1G, USO1, USP14, USP25, USP39, USP5, USP7, USP8, UXS1, VAMP2, VAMP8, VASH1, VASP, VBP1, VCL, VCP, VCPKMT, VDR, VEGFA, VHL, VIM, VIPR1, VPS16, VPS25, VPS29, VPS33A, VPS35, VPS4B, VPS51, VTA1, VTI1B, VWF, WASF1, WBP4, WDHD1, WDR5, WDR77, WNT3, WWC1, WWTR1, XAB2, XPA, XPC, XPO5, XPR1, XRCC1, XRCC4, XRCC5, YAP1, YWHAB, YWHAE, YWHAG, YWHAH, YWHAQ, YWHAZ, ZAP70, ZCCHC8, ZMAT2, ZMIZ1, ZMYND11, ZMYND8
